Source: Rummagene, which extracts columns of genes from supplementary tables. Genes are given as human symbols even where the study used another organism, and not in the table's order.

Genes (699): A4GNT, AAK1, AANAT, ABCB11, ABRAXAS1, ACACB, ACAD9, ACLY, ACMSD, ACSF3, ACSM3, ADAM9, ADD1, ADGRE2, ADGRL1, ADIPOQ, ADK, ADM, ADORA2A, ADORA2B, ADRA2A, AGBL5, AGER, AGO1, AGO3, AGRP, AHR, AKT1, ALB, ALDH6A1, ALX1, ANAPC1, ANAPC15, ANAPC2, ANGPTL3, ANKRD1, ANKRD13D, ANXA1, ANXA6, AP1AR, AP3B1, APH1B, APIP, APLN, APOA4, APOD, APPL1, AQP1, ARC, ARG2, ARHGAP35, ARHGAP5, ARHGEF19, ARHGEF26, ARL13B, ARPC5L, ARRB2, ARX, ASB1, ASCL1, ASXL1, ATF5, ATG5, ATP1A2, ATP1A3, ATP2B1, ATP6V0A2, ATP6V0D1, AURKC, AUTS2, BAIAP2L1, BAX, BCL2, BCL6, BDKRB1, BEST1, BIK, BLM, BMP4, BMP7, BNIP3, BTRC, C1QBP, C1QTNF1, C4B, CACNA1H, CACNB3, CACNG5, CADM1, CAMSAP1, CARD16, CASP9, CAVIN4, CBFB, CBL, CCL19, CCM2, CCN1, CCNB1, CCNF, CCR5, CCT3, CD63, CD74, CDC20, CDKL3, CELA1, CHD7, CHEK2, CHTOP, CIITA, CLDN4, CLK2, CLSPN, CLU, CNOT1, CNOT4, COG3, COTL1, CPPED1, CPT1A, CREB1, CREB3L1, CREB3L2, CRHR2, CRTC2, CSNK1A1, CSNK2A1, CST3, CSTB, CTBP2, CTNNBIP1, CTR9, CTSZ, CUBN, CX3CL1, CYC1, CYP1B1, CYP4V2, CYREN, DAD1, DAP3, DAXX, DAZAP1, DAZL, DCN, DDIAS, DDX11, DEFA4, DEFB114, DEFB125, DGAT2, DHRSX, DHX36, DKKL1, DLG3, DLL1, DLST, DLX6, DMBT1, DMTN, DNAJC9, DNASE2, DNMT1, DONSON, DPH3, DPYSL3, DUOX2, DUSP19, DUSP22, DUSP7, DVL1, DYNLL1, DZIP1, E2F7, EFCAB7, EFNA1, EFNB1, EGFR, EGR2, EIF2B3, ELAC1, ELAVL1, ELF5, ELOVL2, ELOVL7, EN1, ENG, EPHB2, ERBB2, EREG, ESF1, ESPL1, EVI2B, EXOC6B, EYA1, F2R, FA2H, FAM20A, FBF1, FBXL7, FBXO5, FBXW7, FCER1G, FCGR2B, FEN1, FERD3L, FEZ2, FEZF1, FGD3, FGF7, FGF9, FGG, FLRT3, FLT4, FMOD, FMR1, FN1, FOXA1, FOXO1, FOXP1, FOXP3, FPGS, FPR1, FPR2, FSHB, FUOM, FUT3, FYN, FZD3, FZD4, FZD8, GABPA, GAL, GAP43, GAS1, GATA1, GATA2, GATA6, GCG, GDPD3, GEN1, GGPS1, GLS, GMIP, GNAS, GPAA1, GPER1, GPM6B, GPR4, GRM5, GSK3A, GSK3B, GSN, GTF2H1, GUCY1B1, H2AC25, H2BC11, H4C16, H4C2, HBA2, HBG1, HDAC1, HDAC2, HDAC9, HIF1A, HK2, HLA-E, HMGB4, HMGCR, HMX2, HNRNPU, HOXC10, HPRT1, HSPD1, HTR2A, HTR2B, HTR3A, HUS1B, ICOSLG, IDE, IFNA13, IFT122, IFT54, IGF1, IGF1R, IGF2, IGFBP6, IL12B, IL17RB, IL18, IL1A, IL26, IL3, IL31RA, IL33, IL37, IL7, ING1, INHBA, INPP5J, INSM1, IPO5, IRS1, IRS2, ISY1, ITGA4, ITIH6, ITM2A, ITSN2, JAG2, JAK3, JCHAIN, KARS1, KAT2B, KCNA1, KCNA5, KCND2, KCNG2, KCNH3, KCNJ8, KIAA0319, KIR2DL4, KLF14, KLF9, KNL1, KRT31, KRT7, KRTAP15-1, LAMTOR2, LEP, LGALS9, LGMN, LIF, LILRA5, LIMD1, LLGL1, LPAR3, LRFN5, LRP11, LRRC32, LSM1, LSM10, LSS, LZTFL1, MAML1, MAP1S, MAP3K7, MAPK1, MAPK13, MAPK14, MAPK3, MAPK7, MAPK8IP1, MAPK8IP2, MAPK9, MAPT, MBD3, MBTPS1, MCEE, MCMDC2, MCOLN2, MCOLN3, MED24, MEF2D, MEPCE, MET, MICALL1, MIF, MLST8, MMD2, MMP28, MMP9, MMRN2, MOSPD2, MPHOSPH8, MSH2, MT1M, MTCL1, MTOR, MUC20, MYH3, MYH8, MYOM2, NACC2, NAF1, NAGPA, NAPEPLD, NCKAP1L, NCOA1, NDFIP1, NDUFA13, NDUFAF2, NEDD4, NEK2, NELFE, NEUROD1, NF1, NFE2L2, NFKBIA, NGEF, NGF, NID1, NINJ1, NLRC5, NMB, NMNAT1, NMT1, NOD2, NOTCH1, NPNT, NPY5R, NR1D2, NR2C1, NR2E1, NRBF2, NRCAM, NRG1, NRROS, NSF, NTNG1, NTRK3, NUP153, NUP210, NUP37, NUP58, NUP93, NUPR1, ONECUT1, OPHN1, OPLAH, OPRK1, OR13C4, OR1J2, OR2A14, OR7C2, OR8B2, OSTC, OTOF, OTUD7A, P2RX2, PAFAH2, PAH, PANK2, PAPSS1, PARVB, PATZ1, PAX7, PCBP4, PCDHA5, PDCD5, PDCL3, PDE12, PDE3A, PDGFB, PDGFRB, PDK2, PEBP1, PECAM1, PFN1, PHACTR1, PHB2, PHF19, PIK3C3, PIK3CA, PIK3R2, PIK3R6, PINK1, PIP4K2A, PKD1, PKDCC, PKN1, PKP1, PLA2G2F, PLA2G4F, PLCB1, PLCH2, PLN, PLPP4, PLXNA3, PNPLA3, PNPO, POLD1, PPARD, PPM1A, PPP1R9B, PRCP, PRDM14, PRKACA, PRKAG2, PRKCE, PRKCZ, PRNP, PROX2, PSMA1, PSMB1, PSMB3, PSMB7, PSMC4, PSMD1, PSMF1, PTDSS2, PTGER4, PTK2B, PTN, PTPN22, PTPRM, PTPRQ, PURA, PVR, PWP2, PYCARD, RAB11A, RAB38, RAD21L1, RAD23A, RAET1G, RAG1, RARA, RASAL3, RASL11B, RBBP8, RBM38, RBMY1J, RC3H2, RELN, REN, RGS2, RGS4, RIMS2, RIPK2, RIPOR2, RITA1, RND1, RNF31, RNF40, ROCK1, RPL12, RPL14, RPP30, RSAD2, S100A10, SCARF1, SCGB1A1, SCIN, SCN1B, SDC3, SDCBP, SERPINB2, SEZ6, SF1, SFRP1, SFRP2, SHFL, SHH, SHISA6, SHTN1, SIGLEC9, SKI, SLC17A1, SLC22A1, SLC25A11, SLC25A6, SLC27A1, SLC31A2, SLC35A2, SLC38A2, SLC38A9, SLC39A5, SLC39A6, SLC7A11, SLC8A3, SLCO1C1, SLF2, SLITRK5, SLURP2, SMAD3, SMAD7, SMAD9, SMO, SNW1, SNX14, SOBP, SOD2, SOX11, SPIRE2, SPRED2, SPRR3, SREBF1, SREBF2, SRSF6, SSTR4, ST3GAL4, STAC, STRA6, STRADA, STRADB, STXBP5L, SULT1A1, SULT1C2, SUZ12, SYK, SYNE2, SYT3, SZT2, TAB2, TAF7, TAS2R45, TAX1BP3, TBK1, TEK, TENT2, TFF2, TFPT, TGFB1, TGFBR1, THBS3, THEM5, THPO, TIAM1, TIE1, TLE5, TLE6, TLK1, TMCO6, TMEM100, TMPRSS2, TNF, TNFAIP3, TNFAIP8, TNFRSF1A, TNFRSF1B, TNNI3, TOX, TP63, TRA2B, TRAF6, TRAPPC1, TRH, TRIM32, TRIM46, TRIO, TRMT1, TRMT6, TRPC5, TSPY2, TSPYL2, TTC36, TTK, TTR, TWF1, TYMS, U2AF2, UBASH3B, UBE2L5, UCP1, UGT1A10, ULBP2, ULK2, UPF1, USF1, USP28, USP33, UTP15, UTP20, VAMP8, VASH1, VCL, VLDLR, WASL, WDR76, WDTC1, WFDC1, WFDC5, WFIKKN2, WFS1, WNT1, WNT2, WNT3, WNT5A, XCL2, XDH, XRCC5, YBX3, YY1, ZBTB16, ZBTB46, ZBTB7B, ZDHHC11, ZDHHC15, ZDHHC17, ZEB2, ZFAND2B, ZFP36L2, ZFPM1, ZFPM2, ZFYVE19, ZNF580, ZP2
Column: bt-30-1-98-supple2.xlsx-GO_BP-Unnamed_183

Genes (713): AATF, ABCA1, ABCE1, ABHD14B, ABHD16A, ABRA, ACE, ACER3, ACTB, ACTN3, ACVR1, ADAMDEC1, ADAMTS16, ADCY10, ADD2, ADGRE2, ADGRL1, ADORA1, ADRA1A, ADRA2A, ADRB2, AGO4, AHCTF1, AK3, AKT1, AKT2, ALAD, ALK, ALOX12, ALOX15B, AMBP, AMPD3, ANAPC2, ANGPTL4, ANKRD28, ANKS1A, ANO9, ANXA1, AP2A1, AP3B1, APAF1, APBB1, APC, APH1B, APOA1, APOC1, APP, ARG1, ARHGEF26, ARIH1, ARRB1, ARRB2, ASB4, ASS1, ASZ1, ATP1A1, ATP1B1, ATP6V0B, ATP7A, ATR, AUH, AUNIP, BAG4, BBS4, BHLHE40, BLM, BMAL1, BMP4, BMP5, BMP7, BMPR1A, BMPR1B, BMPR2, BPIFA1, BTBD18, BTG2, C15orf62, C1QBP, C1QTNF2, C3AR1, C4BPA, CACNA1H, CACNB4, CACNG4, CAMK1, CAMSAP1, CAND2, CAPN2, CAPN3, CARTPT, CASP2, CAV1, CAV3, CBR1, CCL11, CCL21, CCL28, CCM2L, CCNB3, CCNG1, CCNT2, CCR2, CCR7, CD80, CDC42, CDC73, CDH1, CDK1, CDK5RAP2, CELA1, CEP70, CEP85, CERS2, CFAP54, CHMP1B, CLASP1, CLEC4E, CLK3, CLTRN, CNOT11, CNOT12, CNOT6, COASY, COBL, COMMD3, COMMD7, COPG1, COX18, CPB2, CPLX4, CPNE5, CPS1, CPXM1, CREB1, CREBBP, CROT, CRTC2, CSF1, CSMD1, CSNK1D, CSNK2A1, CSNK2A2, CSTB, CTF1, CUX1, CXCL1, CXCL8, CYP2A6, DBP, DCHS1, DCT, DDAH1, DDX39B, DDX60, DEFA5, DEFB128, DERL3, DHFR2, DHRS3, DHRS7C, DKC1, DKK4, DLG4, DLG5, DLGAP5, DMBT1, DNAJB9, DNM3, DNMT3B, DOC2B, DOCK1, DOCK7, DOT1L, DPH5, DPM1, DRD1, DRD2, DSTYK, DUSP8, DVL1, DVL2, DYRK2, EDEM1, EFNA3, EFNB2, EHD4, EHHADH, EIF2AK1, EIF2B1, EIF2B2, EIF2B4, EIF4A3, EIF5AL1, ELF5, ELL3, EME2, EMX1, ENDOG, ENG, EPN2, ERBB4, ERCC4, EYA3, F2RL1, FAF2, FAM13B, FAM20C, FAM3B, FANCF, FASLG, FBXL3, FBXO39, FBXO5, FCER1G, FCGR3B, FCN1, FERD3L, FES, FEZ1, FFAR1, FGF10, FGF2, FGF20, FGF8, FGFBP1, FGR, FLCN, FLRT2, FN1, FOXF1, FOXH1, FOXJ1, FOXO3, FOXP1, FPR2, FSHB, FUT4, FXYD7, GAB2, GABARAP, GABRA1, GAK, GAS2, GATA2, GATA3, GET3, GGT6, GLUL, GLYCTK, GM2A, GNAL, GPER1, GPHRA, GPR52, GPRASP1, GPRC5D, GREM1, GRM1, GRXCR1, GSC, GSK3A, GSK3B, GSN, GSPT2, GSR, GSTA1, GSTM2, GTF2H2, GUCY2C, H1-10, H2AZ1, H4C5, HACD1, HACD3, HAO2, HBA2, HBB, HBG2, HDAC2, HDAC4, HES3, HEY1, HFE, HGF, HIF1A, HINT1, HK2, HLA-F, HMGCL, HMGCS1, HMOX1, HOXC11, HPCA, HRAS, HSD17B4, HSPA13, HTRA4, HTT, HYCC2, IDE, IDO1, IFIH1, IFITM1, IFNA14, IFT172, IGBP1, IGF2, IK, IL10RA, IL12A, IL12RB1, IL13RA2, IL17RA, IL1B, IL27RA, IL31RA, IL36A, IL7R, INHBA, INSM1, IQGAP3, IRGM, IRS2, ISL1, ISLR2, IST1, ITCH, ITGA5, ITGB1BP1, IWS1, JADE1, JCHAIN, JUN, JUP, KAT2B, KAT6B, KCNA2, KCNC2, KCND3, KCNH8, KCNJ12, KCNK15, KCNN4, KEAP1, KHSRP, KIF26A, KIT, KLF10, KMT5B, KRIT1, KRT32, KRT6A, KRT8, L1CAM, LAMA1, LAMP1, LATS2, LEF1, LGALS9, LIMS1, LINS1, LMNA, LMOD3, LRIG2, LRP6, LRRK2, LSM3, LYN, MAD2L1, MAP2K1, MAP2K4, MAP2K5, MAP3K11, MAP3K7, MAPK10, MAPK14, MAPK3, MAPK8IP3, MBIP, MEAF6, MEN1, METTL21C, MFHAS1, MGA, MID1, MKKS, MPP1, MRPL57, MST1R, MSX1, MT-CYB, MT1X, MTMR9, MUC20, MYH11, MYH6, MYLIP, MYLK3, MYO18A, NAGPA, NANOS3, NBN, NCAPD2, NCBP2L, NCOR1, NDC1, NDRG2, NECTIN1, NEDD4L, NEFL, NEIL2, NELL2, NF1, NFE2L2, NFKBIB, NGEF, NGFR, NIM1K, NINJ1, NKX2-3, NLRP12, NME8, NONO, NOP53, NOS1, NOTUM, NPHP1, NPM1, NR2C2, NT5E, NTF3, NTRK1, NTRK3, NUP107, NUP43, OAZ1, OBSL1, OGFOD1, OLIG3, OPRL1, OPRPN, OR13F1, OR6B1, OR7A5, OR7E24, P2RY12, PABPC1, PACS2, PAK3, PANK2, PARL, PARP16, PAXIP1, PBX1, PCBP2, PCDHA4, PCNA, PDCD4, PDK3, PDZD7, PEAK1, PEBP1, PER2, PFN2, PGM2L1, PHB1, PIDD1, PIGO, PIK3CA, PIM1, PIR, PKD2, PKLR, PKN1, PLA2G12A, PLA2G7, PLAC8, PLCB1, PLET1, PLPPR2, PLPPR5, PLXNA3, PMF1, PML, PNPLA8, PNPT1, PNRC2, POLE4, POLG, POM121, PPP1R15B, PPP1R35, PPP2R5B, PPP3CB, PPP6R1, PRKACA, PRKAG3, PRKCA, PRKCQ, PRKN, PRNP, PRPF31, PRSS37, PSAP, PSAPL1, PSMA2, PSMB11, PSMB2, PSMB4, PSMB8, PSMC5, PSMD2, PTEN, PTGS2, PTPN22, PTPRC, PTPRO, PUM2, RAB41, RAET1E, RAG2, RALB, RAN, RB1, RBMS1, RELN, RETN, RFNG, RFX6, RGCC, RGS2, RGS3, RGS4, RGS9, RHOT2, RHOV, RING1, RNF180, RPA4, RPF2, RPL13, RPL7L1, RPP38, RPS6KB1, RPTOR, RRP7A, RTP3, RYK, S100A10, SARDH, SAXO1, SCARB1, SCD, SCFD1, SCG5, SCN4B, SDHAF2, SELENOK, SELENOS, SEMA3E, SEMA3F, SENP2, SERPINA2, SERPINF1, SFRP1, SGPP2, SH3PXD2B, SH3TC2, SHANK3, SHC1, SHH, SIGLEC15, SKIL, SLC13A3, SLC19A3, SLC22A3, SLC24A2, SLC25A14, SLC34A1, SLC36A2, SLC39A14, SLC5A8, SLC7A7, SLC9A1, SLC9A8, SLC9B1, SLC9B2, SLIT2, SLITRK3, SLITRK6, SLX1A, SMAD3, SMAD7, SMAP1, SNAP23, SNX4, SOCS1, SOD1, SOX17, SOX5, SOX9, SP1, SPDEF, SPTBN1, SRF, SRPRB, SRRT, SRSF11, SSBP3, SSTR5, ST14, STAP1, STAT3, STOM, STOML2, STRADB, STXBP5L, SULT2B1, SYCP1, SYTL2, TACSTD2, TAF11, TAF7, TAS2R46, TBX20, TBXA2R, TCF7L2, TCTN3, TEK, TENM3, TESPA1, TGFB1, TGFB2, TGFB3, THRAP3, TICAM1, TIGD5, TIPE1, TLR2, TMSB4X, TNF, TNFAIP3, TNFRSF11A, TNFRSF1B, TNIK, TNNI3K, TNR, TNS1, TP53, TPM1, TPM4, TRAF2, TRAF6, TRAPPC8, TRAPPC9, TRIM32, TRPM2, TSHB, TSLIG3B, TSPO, TSSK2, TTC1, TUBB, TULP3, TWF2, TXK, TYR, UBA52, UBE2L6, UGT1A8, ULBP1, UPRT, USF3, USP2, USP29, USP5, USP50, VAMP8, VASH2, VAV1, VCAM1, VCL, VCX, VEGFA, VLDLR, VSTM2L, VWA1, WAS, WBP2, WEE2, WFDC12, WFS1, WNT1, WNT3A, WNT5A, WNT5B, WNT7A, WRAP53, XBP1, XCR1, XKR4, XPO1, XRCC4, XRCC6, YES1, YTHDF2, YWHAE, ZBTB49, ZFX, ZMYND8, ZNF431, ZNF540, ZP3
Column: bt-30-1-98-supple2.xlsx-GO_BP-Unnamed_184

Genes (690): ABAT, ABL1, ABLIM3, ACADL, ACP7, ACSF3, ACTN2, ACTR10, ACVR1, ADAM15, ADCY4, ADORA1, ADORA2A, ADORA2B, ADRA2A, AEN, AGAP4, AGFG1, AIM2, AKR1B10, AKR1C1, AKR1C3, AKT2, ALG14, ANK2, ANKRD2, ANXA1, ANXA5, ANXA6, ANXA7, APOA2, APOC2, APP, ARHGAP1, ARHGEF7, ARID4B, ARL2, ARL6, ARRB1, ASPM, ATF2, ATM, ATP1A1, ATP1B2, ATP2B1, AUTS2, AXIN1, AZU1, B4GALT1, BABAM1, BACE1, BAG3, BAMBI, BAZ1B, BCL11A, BCL11B, BCL2, BCL2L12, BCL6, BCL9, BCOR, BFSP2, BICC1, BIRC7, BLM, BMP1, BMP4, BMP5, BMP6, BMP7, BMP8A, BRCA1, BRSK1, BUB1, C1QL3, C1QTNF3, C4BPB, CABIN1, CACNG1, CACUL1, CALCA, CAPG, CARD10, CARMIL1, CATSPERB, CCL21, CCL3L3, CCN2, CCNG2, CCR2, CD200, CD36, CD40, CD81, CDA, CDC14B, CDC14C, CDC25A, CDC6, CDK1, CDK10, CENPK, CENPQ, CEP135, CH25H, CHIA, CHST1, CILK1, CIMAP3, CISD2, CLASP1, CLEC12A, CLTRN, CNIH3, CNKSR3, CNOT11, CNOT6, CNTN4, COG8, COL21A1, COL4A3, COQ10A, COQ10B, COX5A, CPE, CPT2, CRB2, CREBL2, CRK, CRTC1, CSF3R, CSNK1D, CSNK2A2, CTDP1, CTSB, CXCL14, CXCL2, CXCR4, CYCS, CYP2A7, DAPK3, DAZAP1, DCT, DDX39B, DEDD2, DEFA6, DEFB130A, DGAT2, DGKQ, DHODH, DHX38, DIAPH1, DKK3, DKKL1, DLL1, DMD, DMRT1, DNA2, DNAJC19, DNAJC7, DOC2A, DOCK1, DOCK5, DPM2, DPP4, DRC4, DRD2, DRD3, DTNBP1, DUSP9, DVL3, DYSF, EDN1, EEF2K, EFNB2, EFNB3, EGFR, EHD2, EIF2B1, EIF2B3, EIF2B5, EIF4E, ELK1, ELK3, ELMOD2, EMX2, ENDOG, ENG, ENPEP, EP300, ERBB2, ERCC1, ERCC6L2, ESPN, ESRP2, ETS1, ETV5, EXOC7, F2R, FAM111A, FAM9A, FANCA, FANCG, FBXO7, FCN1, FERMT1, FFAR3, FFAR4, FGA, FGF13, FGF21, FGF4, FGF9, FHL1, FKBP1A, FLT1, FMR1, FNDC3A, FNIP1, FOLR1, FOLR3, FOXA2, FOXF1, FOXP3, FTSJ1, FURIN, FUT5, FXN, FXYD6, FYN, FZD5, GABRA2, GADD45A, GAS6, GATA3, GATA4, GBF1, GCNT4, GH1, GLB1, GLI2, GMFB, GNPDA2, GOLGA8B, GPC4, GPLD1, GPR15LG, GPR35, GPR37, GPR6, GPX4, GRM4, GSDME, GSK3B, GSN, GSPT1, GSTA1, GSTM2, GTF2H3, GUCA2B, GUCY2F, H2BW1, H4C13, HADH, HBM, HCFC1, HCN2, HEATR5A, HEBP2, HECW1, HEG1, HGF, HIC2, HIP1R, HIRA, HLA-G, HMGB1, HMGCS2, HNRNPU, HOXD1, HOXD3, HPCA, HRAS, HSD11B2, HSPA1A, HYAL2, IDH2, IDO1, IDUA, IFNA16, IFNG, IFT122, IFT38, IGF1, IGFBP1, IL10, IL12B, IL13, IL15, IL1A, IL1R1, IL36R, IL6ST, ING4, INO80, INPP5E, INS, INSIG2, INTU, IRAK1, ITGA7, ITGB1BP1, ITGB3, ITPR1, JPH1, JUN, KALRN, KCNA3, KCNB1, KCNE1, KCNH5, KCNMA1, KCTD3, KDM2A, KDM4D, KIF13A, KLF4, KLHL15, KLK5, KRAS, KRT33A, KRT77, KRT9, LBR, LDB1, LFNG, LGMN, LIME1, LIN28A, LMAN1, LMOD2, LRP5, LRRK2, LRRTM1, LYRM7, MAP2K6, MAP2K7, MAPK15, MAPKAPK2, MAPKBP1, MARK2, MASTL, MAVS, MCCC2, MDM2, MED12, MEF2A, METTL1, METTL3, MGP, MIF, MLLT6, MMD2, MRPL24, MSX1, MSX2, MT-ND4, MT2A, MTA1, MTBP, MTCL1, MTERF4, MUSK, MYH9, MYL1, MYO18A, NAPA, NCF1, NCS1, NCSTN, NECTIN1, NECTIN2, NEDD4L, NEUROD1, NF2, NFE2L1, NFKB1, NFKBIL1, NHP2, NIPA1, NKX2-6, NKX3-1, NLGN1, NMT2, NNT, NOG, NOP53, NOP58, NOS3, NOTCH1, NPY2R, NR1D1, NR4A3, NR5A1, NRP1, NTRK1, NTRK2, NUB1, NUCB2, NUCKS1, NUMA1, NUP133, NUP62, OAZ2, OBSL1, OCRL, OMG, OPRM1, OR1L8, OR2F2, OR51B5, OR7C2, OSBPL8, OTOGL, P2RX7, P2RY12, PALM, PANX1, PARD3, PARP1, PBK, PBLD, PBX2, PCCA, PCDH11X, PCDHA3, PDCD4, PDE4B, PDE5A, PDGFRB, PDHX, PDK4, PDPR, PELO, PER2, PHLDA2, PIH1D1, PIK3C2A, PIK3R1, PIN1, PINK1, PIP5K1A, PITPNM3, PIWIL4, PKDCC, PKM, PLA2G2E, PLCB2, PLCH1, PLEKHA8, PLK3, PLXNB2, PNPT1, PNRC2, POLH, POMC, PPARG, PPARGC1B, PPAT, PPP1CA, PPP1R3F, PPP3CC, PPT2, PRDX5, PREPL, PRKAA1, PRKACB, PRKCA, PRKCB, PRKD1, PRNP, PROX1, PRR5, PSMA3, PSMB3, PSMB5, PSMB9, PSMC6, PSMD3, PSME4, PTBP2, PTEN, PTK2B, PTN, PZP, RAB1A, RAB7A, RAD9A, RAN, RASSF7, RBBP8, RBP4, RBPJ, RBX1, REG3G, RGS4, RHOA, RIOK2, RNF157, RNF185, ROCK1, ROM1, RPL15, RPL22L1, RPL7L1, RPN1, RRAGD, RXRA, RYR2, SALL4, SCFD1, SCN5A, SDE2, SEC22B, SELENOK, SEMA3D, SEMA3F, SEMA5A, SERGEF, SERPINA12, SERPINA5, SERPIND1, SERPING1, SET, SFRP1, SFRP2, SH3KBP1, SH3PXD2B, SHC1, SHH, SIRT1, SIX4, SKP1, SLC17A7, SLC20A1, SLC22A2, SLC25A23, SLC25A48, SLC26A6, SLC2A1, SLC39A6, SLC44A4, SLU7, SLX1B, SMAD3, SMAD4, SMAD7, SMARCA2, SMPD3, SNAI2, SND1, SNX18, SOAT1, SOD2, SOX2, SOX8, SOX9, SP100, SPDYA, SPINT4, SPIRE1, SPO11, SPPL3, SPTBN4, SRD5A3, STK11, STX1A, STX2, STX7, SULT1A4, SULT2A1, SVIP, SYCE3, TAF12, TAS2R30, TBC1D14, TBC1D30, TCAP, TCF21, TCIM, TCP11, TECRL, TEKT4, TESC, TFDP1, TG, TGFB1, TGFB1I1, TGFB2, TGFBR1, TGFBR2, TGM1, THOC5, THOC6, THY1, TIAM2, TICAM1, TIPE3, TLR3, TNF, TNFRSF12A, TNFRSF17, TNFRSF1B, TNFSF11, TNFSF13, TNRC6A, TOP2A, TOR1A, TP53BP1, TP63, TP73, TPCN1, TPR, TPT1, TRAF1, TRAF6, TREM2, TRIM21, TRIM5, TRIP6, TRPC5, TRPM2, TRPV6, TRUB2, TSC1, TSEN54, TSHR, TTBK2, TTLL3, TUB, TWIST1, TYRO3, U2AF2, UBA6, UBE2J1, UBXN2B, UCKL1, UCP3, UGT1A7, UNC5D, UPF1, USP37, UTP23, VAMP4, VAMP8, VANGL2, VAV2, VCAN, VEGFA, VTN, WDR1, WDR35, WDR81, WFDC13, WIPF3, WNT16, WNT5A, WNT8A, WT1, WTIP, XRCC2, XYLB, YWHAG, YWHAH, ZAP70, ZBTB7A, ZC3H11D, ZC3H7B, ZDHHC2, ZFP36, ZFP36L1, ZIC2, ZNF219, ZNF35, ZNF366, ZNF497, ZNF675, ZNRF4, ZP3, ZSWIM8
Column: bt-30-1-98-supple2.xlsx-GO_BP-Unnamed_185

Genes (700): AASDH, ABCC2, ABCG1, ACACA, ACHE, ACOT1, ACSBG2, ACTN4, ACVR1B, ACVR2A, ADAM17, ADAMTS12, ADCY4, ADGRG3, ADIPOQ, ADNP, ADORA2B, AGFG2, AGO2, AGTR2, AHSG, AIMP1, AKIRIN1, AKR1C2, ALAD, ALG14, ALOX12B, ANAPC2, ANK2, AP2B1, APBA1, APOBEC1, APOBEC3C, APOC2, APOE, APPL2, ARF1, ARFGAP2, ARG1, ARK2C, ARL1, ARRB1, ARRB2, ARX, ASB2, ATP1A2, ATP1B3, ATP2B1, ATP6V0A2, ATP6V0D2, ATP6V1G2, AUH, AXIN1, AXL, BAD, BAIAP3, BARD1, BCL2, BCR, BEX3, BGLAP, BHLHE41, BMP2, BMP6, BMP7, BMP8A, BMPR1A, BNIP3, BOLL, BRD7, BST1, BUB1B, BYSL, C1QTNF5, C5, CABYR, CALM1, CALR, CAPZA1, CARF, CARMIL2, CASP3, CAV3, CCDC63, CCDC66, CCDC71L, CCL2, CCL24, CCN2, CCT3, CD300LF, CD40, CD40LG, CD46, CD55, CD74, CDAN1, CDC20, CDC25B, CDK1, CDK5RAP2, CEACAM1, CELSR3, CENPL, CEP290, CFLAR, CH25H, CHCHD4, CHMP4B, CHRNA9, CHST15, CIC, CITED1, CKAP5, CLASP1, CLCF1, CLEC12B, CLEC16A, CLEC4G, CLEC5A, CLU, CLUH, CNOT1, CNTNAP3, COQ3, CORO1B, COX7A2L, CPB2, CPT1A, CRH, CRK, CRKL, CROCC, CSDE1, CSF1, CSF2, CSNK1A1L, CSNK1E, CTNNB1, CTSH, CUL4A, CX3CR1, CXCL10, CXCL3, CXCR3, CYBA, CYP26B1, CYP3A7, DACT2, DAXX, DCN, DCST1, DCTN3, DCXR, DDB1, DDIT4, DDRGK1, DDT, DEFA1B, DEFB114, DEPDC5, DGAT1, DIAPH1, DKK2, DKK4, DLG1, DLK1, DMPK, DNASE1L2, DNLZ, DNMT1, DPEP1, DPYSL3, DRD3, DUSP15, DUSP3, DVL1, EDNRB, EFNA1, EGF, EIF2AK3, EIF2B2, EIF2S2, EIF4EBP1, EIF4G1, ELAPOR1, ELFN1, ELK3, EMP2, ENG, ENPP1, EP300, EPHA1, EPRS1, ERBB4, ERCC2, ERN1, ETV3, ETV6, EXOC7, F2R, F2RL3, FABP5, FADD, FAM9B, FANCD2, FBLN1, FBXO2, FBXO4, FBXO5, FBXO8, FBXW7, FER, FES, FGB, FGF10, FGF8, FGFR1, FKBP1B, FKBP4, FLAD1, FLT3, FN1, FOXA2, FOXC1, FUT6, FUZ, FXYD4, GAB1, GABRA3, GADD45A, GAK, GALR1, GALR2, GATA1, GATA3, GATA4, GATA6, GBA1, GBP1, GBP5, GCG, GGT1, GHR, GHRL, GID8, GKAP1, GLI3, GLTPD2, GM2A, GNAO1, GOLPH3, GOPC, GPAT3, GPATCH3, GPC3, GPR4, GPSM2, GRB2, GRIN2A, GSTM1, GSTM4, GTF2H4, GUCY1A1, GUK1, H2AX, H3C14, H4C7, HACD2, HAMP, HAUS5, HBB, HCRT, HDAC1, HDAC11, HECTD4, HECW1, HERC5, HES1, HES5, HEY2, HFE, HGF, HIC1, HIP1, HLX, HMGA2, HMGB1, HMGCR, HMMR, HMOX1, HNF4A, HOXA2, HOXD3, HRH1, HSF1, HSPA1L, HSPA5, HTRA2, HYAL2, IDI2, IDO1, IFNA17, IFNK, IFT54, IGF1, IGFBP5, IHH, IKBKB, IL12A, IL16, IL18, IL1B, IL1RAP, IL20RB, IL23A, IL27, IL36B, ILDR1, ILK, INHA, INO80C, INPP5F, INSIG1, IPMK, IRAK2, IRGM, ITGA4, ITGA9, ITGAM, ITPR2, ITSN1, JAG1, JMY, JSRP1, JUP, KCNA4, KCNE2, KCNH4, KCNH5, KCNIP2, KCNN2, KRT10, KRT33B, KRTAP5-9, KRTCAP2, LAMB2, LARS1, LCK, LCP1, LEF1, LGALS3, LHX1, LILRA5, LIN7A, LMOD1, LMOD3, LPL, LRP8, LYN, LYZL4, MAD2L1, MAP2K3, MAP3K12, MAP3K21, MAP6D1, MAPK1, MAPK14, MAPKAP1, MAPRE1, MARCKS, MAS1, MBL2, MDFI, MDM4, MED13, MEF2C, METTL3, MIDN, MLH1, MNAT1, MSC, MT-ND5, MT2A, MT3, MTAP, MTMR9, MTOR, MUL1, MYCBP2, MYH10, MYH14, MYL2, MYO1C, N4BP2, NABP2, NACC2, NCAN, NCAPG, NCBP1, NCOA1, NECAP1, NEDD4L, NEDD9, NENF, NF1, NFATC2, NFIB, NFKB1, NFKBID, NGFR, NIFK, NLGN2, NLGN3, NLRP1, NMRK1, NODAL, NOS1, NPY2R, NR4A2, NR4A3, NRL, NRP1, NSD3, NSL1, NSUN5, NTRK3, NUP153, NUP155, NUP62, NUP85, NUPR1, ODC1, ODF2, OGT, OPN4, OR10AG1, OR13F1, OR1N2, OR7A5, OVOL1, P2RY1, P2RY12, PAEP, PAFAH1B1, PBX3, PCBP4, PCCB, PCDHA2, PCGF2, PCID2, PDE4D, PDZD11, PGF, PHACTR4, PIAS1, PID1, PIK3R2, PIK3R4, PIKFYVE, PIP5K1A, PIP5K1B, PIP5KL1, PIPOX, PKHD1, PKMYT1, PLA2G1B, PLCB3, PLCG1, PLEKHA7, PLK1, PNMA5, PNPLA3, POMC, POTEF, PPA2, PPARD, PPEF1, PPM1F, PPP1R15A, PPP1R16A, PPP1R1B, PPP1R3G, PPP1R9A, PPP2CA, PPP3CB, PPP3R1, PRCD, PRELID1, PRKAA1, PRKAA2, PRKACA, PRKAR1A, PRKCA, PRKCB, PRKCD, PRKCZ, PRKD1, PRKD2, PRKN, PROX1, PRPF8, PRSS3, PSEN1, PSMA4, PSMB10, PSMB4, PSMB6, PSMD1, PSMD4, PTCD2, PTCH1, PTEN, PTPN1, PTPN2, PTPN6, PWP2, RAB13, RAB22A, RAB2B, RAB3A, RAC1, RAF1, RALB, RANBP2, RASGRF1, RECQL, REV3L, RFX6, RHOD, RHOQ, RILP, RIMS2, RIPK1, RNASEL, RNF19A, RNF31, RNF5, ROCK2, RORB, RPL17, RPL23, RPN2, RPS3, RPS6KA4, RPS6KA6, RPTOR, RUNX1, RWDD1, RXRA, SAV1, SCG2, SCN4A, SEC24C, SEC31A, SEMA4A, SERPINA10, SERPINB3, SERPINE1, SERTAD2, SETD2, SFRP1, SGCZ, SHTN1, SIK1, SIRT1, SIX3, SKP2, SLAMF8, SLBP, SLC11A1, SLC20A2, SLC25A32, SLC29A1, SLC2A12, SLC2A2, SLC39A12, SLC6A20, SLC7A11, SLIT2, SLITRK3, SMAD2, SMAD4, SMAD7, SMARCC1, SMURF2, SNAP25, SNX3, SOCS4, SOD3, SOX11, SOX17, SOX18, SOX4, SP1, SPINK1, SPSB4, SPTA1, SQSTM1, SRC, SRGAP2, SRPK3, SSH2, SSNA1, ST3GAL5, STAC2, STAR, STAT3, STIMATE, STMN4, STX16, STX4, STXBP4, STXBP5, SYT7, TAB3, TAF1L, TAMALIN, TAOK1, TAS2R19, TBATA, TBC1D10C, TBC1D30, TBC1D5, TBP, TCAF2, TECR, TECRL, TEX15, TEX261, TFAP4, TFDP2, TGFBR2, TGM3, THAP5, THBS1, THPO, TIAM1, TIFA, TIGAR, TIMELESS, TLR4, TMEM79, TMOD4, TMSB15B, TNFAIP3, TNFRSF14, TNFSF11, TNFSF13, TOGARAM1, TOP2B, TPBG, TRAF2, TRIM71, TRMT6, TRPC1, TRPC5, TRPV2, TSC1, TSPAN6, TSPO, TSPYL2, TUBB2B, TWIST1, TXN, TYROBP, TYW1B, UBE2U, UGT1A6, UGT3A2, UPB1, USF1, VANGL2, VAPB, VASP, VCAM1, VCL, VEGFA, VTN, WBP2, WDR91, WDTC1, WFDC5, WHRN, WNT10B, WNT11, WNT3, WWC2, XDH, YTHDC2, ZBTB1, ZBTB16, ZC3H12A, ZDHHC18, ZFYVE1, ZNF296, ZNF326, ZP3, ZSWIM8, ZYX
Column: bt-30-1-98-supple2.xlsx-GO_BP-Unnamed_186

Genes (684): ABCE1, ABL1, ACACB, ACAD10, ACKR3, ACOT6, ACOX1, ACTR3B, ACVR1C, ACVR2B, ACVRL1, ADIPOQ, ADM, ADNP, ADORA2A, ADRA2A, AGT, AHSG, AIF1, ALAD, ALB, ALPL, AMN, ANG, ANK1, ANKRD54, ANXA13, ANXA5, AP2A2, APBA2, APBB1, APC, APLNR, APOE, APP, AQP1, ARHGEF1, ARHGEF5, ARRB2, ASF1A, ATF7IP, ATP1A3, ATP2A2, ATP2B2, ATP5MF, ATP6V0A1, ATP6V0B, ATP6V1C2, AXIN2, B3GNT9, BACH1, BAD, BAX, BCL2, BCL2A1, BCL6, BICD2, BMP10, BMP3, BMP4, BMPER, BMPR1A, BMPR1B, BNIP3L, BOLL, BPIFB1, BRCA1, BRPF1, BTG2, BTRC, C1QTNF6, C5AR1, C6, CAAP1, CACNA1F, CADM1, CALM1, CALR, CAPZA2, CASR, CBARP, CBL, CBS, CCL28, CCL3, CCNA2, CCP110, CD200R1, CD44, CD74, CD84, CDC25C, CDC42EP4, CDK12, CDK5R1, CDK5RAP2, CDON, CEACAM1, CECR2, CELSR2, CENPN, CERS3, CHD7, CHRNA10, CHRNA4, CIDEA, CLCF1, CLIC2, CLIC4, CLIP3, CLSTN1, CNOT6L, COL14A1, COL21A1, COLEC12, CPA4, CPE, CPN1, CPNE5, CR1, CRADD, CRBN, CREB1, CREBBP, CRH, CRIP2, CRKL, CSF1, CSF1R, CSK, CT45A3, CTBS, CTSL, CUL9, CX3CL1, CXCL10, CXCL16, CXCR2, CXXC4, CYBB, CYP2A13, DBH, DCTN5, DDB1, DDB2, DDR1, DDR2, DDRGK1, DDX3X, DECR1, DEK, DGKQ, DHCR24, DHX36, DIO3, DKK3, DLG4, DLX1, DMTN, DNAH7, DNAJA1, DNMT1, DNMT3A, DOCK9, DOK5, DPYD, DRD2, DUSP18, DUSP22, DUSP3, DVL2, DYNLL1, EBF2, ECHDC2, ECM1, EEF1G, EEF2K, EGF, EIF2AK1, EIF2B5, EIF4G1, EIF5A2, ELAVL1, ELFN1, ELOVL3, EP300, EPAS1, EPB41L4B, EPHA3, EPS8L3, EREG, ERN2, ERP44, F2RL1, FAM161B, FAM9C, FANCA, FBXL16, FBXL20, FBXL6, FBXO2, FBXO40, FBXW11, FBXW8, FCHO2, FER, FES, FFAR2, FGA, FGF2, FGF20, FGF9, FGFR2, FKBP4, FLRT3, FLVCR1, FMN2, FOXD1, FOXL2, FUT7, FZD5, G6PC1, GABRA4, GADL1, GATA5, GATA6, GBA1, GBP1, GCG, GCGR, GDI1, GHRL, GLIPR2, GMFB, GNAI1, GNG7, GNRH1, GNS, GOLPH3L, GP6, GPC4, GPR157, GPSM2, GRB2, GRB7, GRIN1, GSK3A, GSTA2, GSTK1, GSTM2, GSTP1, GUCY1B1, H4C14, HAMP, HAP1, HBD, HDAC2, HGF, HIF1A, HMGB1, HMHB1, HMOX2, HNF4A, HOXA3, HOXA7, HOXD4, HRC, HSCB, HSPA1A, HSPA4, HSPA5, HSPB1, HTR2B, IDO1, IFNA2, IFNA21, IFNG, IFT122, IFT172, IGL, IHH, IL12B, IL18RAP, IL1A, IL1RN, IL23R, IL26, IL27, IL37, INCENP, INHBA, INS, INVS, IPO5, IRF1, ISL1, ITCH, ITGA3, ITGAD, ITGB1, ITGB1BP1, ITGB2, ITPR3, IWS1, JAG1, JDP2, JOSD2, JPH2, JUNB, KALRN, KANK4, KAT2A, KAT2B, KCNA5, KCNE5, KCNF1, KCNH3, KCNIP2, KCNN4, KCNQ1, KDM1A, KDSR, KIF18A, KIF18B, KLF14, KLHL22, KLK6, KPNA4, KRIT1, KRT1, KRT12, KRT34, LACRT, LAG3, LAT, LAT2, LCK, LCN1, LDLRAD4, LEP, LGALS13, LGALS3, LHX3, LIF, LILRA4, LMX1B, LONP2, LPGAT1, LRP1, LRSAM1, LST1, MAGI2, MAP2K5, MAPK15, MAPK3, MAPRE3, MAS1, MCC, MDFIC, MECP2, MEF2C, MEF2D, MEFV, MEGF8, MEN1, METTL3, MFSD2A, MFSD2B, MICB, MIDN, MKKS, MMP2, MMRN2, MOGAT2, MOS, MPC2, MSH2, MSH6, MSX1, MT-CO1, MT-ND6, MT3, MTA2, MTMR4, MXRA5, MYCBP2, MYH11, MYL3, MYOC, MYOF, NAA35, NADK, NCAPD2, NCOA4, NCS1, NDEL1, NDUFAF2, NDUFB11, NEK1, NEK2, NFYA, NKAIN2, NKX2-8, NKX6-1, NLE1, NLGN1, NME1, NME7, NOG, NOS1, NOS2, NOS3, NOTCH2, NOX1, NPC1L1, NR1I3, NR2F1, NRDC, NRK, NT5C3A, NTRK2, NUDT1, NUP155, NUP37, NUP93, OASL, OAZ3, OBSL1, OGG1, OPA1, OPHN1, OR1N1, OR4F3, OR5J2, OR8U1, OSTN, PABPC4, PADI4, PAFAH1B1, PAK1, PALB2, PALM, PAQR3, PCDHA1, PCID2, PDE1B, PDE8A, PDGFB, PDGFD, PDPK1, PEBP1, PFN4, PGP, PHF1, PID1, PIK3CD, PIKFYVE, PINK1, PIP4K2B, PIP5K1B, PKN2, PLA2G1B, PLA2G2A, PLCB1, PLCG1, PMAIP1, POFUT1, POGZ, PPARA, PPIAL4F, PPID, PPM1E, PPP1R3E, PPP3CC, PPP5C, PPT1, PRKAA1, PRKACA, PRKCB, PRKCE, PRKD2, PSEN1, PSMA5, PSMB10, PSMB11, PSMB5, PSMB7, PSMC1, PSMD2, PSMD5, PSMF1, PTCH1, PTEN, PTH, PTK2B, PTK6, PTPN2, PTPRC, PTPRO, RAB11FIP3, RAB19, RAB5A, RAC1, RAC2, RAD23A, RAET1G, RAG1, RAP1A, RASGEF1A, RASGRF2, RASSF5, RC3H1, RCC2, RCHY1, RELN, RFC1, RGN, RHBDD3, RHOF, RHOQ, RIPOR2, ROCK2, RP1, RPL18, RPS14, RTF1, RTN4RL1, RTRAF, RUNX1, RYR1, SASH3, SAV1, SCIN, SCN5A, SCP2, SDF2, SEC14L1, SEMA3B, SEMA4A, SEMA5B, SEMA7A, SERPINB2, SERPINB5, SERPINE1, SET, SFRP1, SH3KBP1, SH3PXD2B, SHANK1, SHISA7, SHPK, SIAH1, SIX1, SKAP1, SKI, SLC17A8, SLC1A1, SLC1A3, SLC22A4, SLC25A16, SLC2A14, SLC2A4, SLC31A1, SLC38A10, SLC39A5, SLC66A1, SLC7A11, SLIT3, SLITRK6, SLTM, SMAD3, SMAD4, SMAD7, SMARCC1, SMARCD3, SMC3, SMG6, SMO, SMPD1, SNAI2, SNCA, SNPH, SNX4, SP100, SPACA5, SPAST, SPATA19, SPDEF, SPDL1, SPHK1, SRC, SREK1IP1, SSC5D, STARD4, STAT1, STAT3, STIM1, STING1, STK3, STK39, STMN4, STX10, STX4, STXBP3, SWAP70, SYNJ1, TAF1L, TAS2R20, TASOR, TBC1D25, TCF4, TCHH, TDP1, TERF1, TET3, TGFBR3, THBD, THNSL2, THOC1, THOC7, THRA, TICRR, TLR3, TLR4, TLX2, TMBIM1, TMEM129, TMOD3, TNF, TNFAIP3, TNFRSF14, TNFRSF1A, TNFRSF4, TNFSF4, TNRC6A, TOMM20, TP53INP1, TP63, TRAK1, TRPC3, TRPC6, TRPM4, TSG101, TSHR, TSPO, TSPOAP1, TUBA3E, TULP1, TWIST1, UBE2D3, UBE2I, UBE2J1, UBR1, UBTF, UGT1A5, UHMK1, ULK2, UNC13D, URI1, USF2, USP46, USP47, UTP4, VEGFA, VEGFC, VIL1, VPS18, VPS35, VPS4A, WNT3, WNT5A, WRAP73, WTIP, WWTR1, XBP1, ZDHHC12, ZDHHC17, ZDHHC19, ZDHHC3, ZEB1, ZFP90, ZNF365, ZNF564, ZNF703
Column: bt-30-1-98-supple2.xlsx-GO_BP-Unnamed_187

Paper: PMC8724844 (part 70 of 138)
